Gene lists read by software from the paper's tables and supplementary files (Rummagene). Names were converted to human gene symbols, whatever the organism studied; row order is not kept.

Genes (22): BUD31, CDC5L, CWC25, LSM2, LSM3, LSM4, LSM5, LSM6, LSM7, NAP1L3, PRPF18, PRPF19, SF3A2, SNRNP200, SNRPD1, SNRPD2, SNRPD3, SNU13, SUPT4H1, SUPT5H, SYF2, XAB2
Column: mbio.01535-24.nxml-TABLE_1-Common_name_homolog

Paper: PMC11323467
